Paper: PMC6739881 (part 1 of 2)
Source: Rummagene, which extracts columns of genes from supplementary tables. Genes are given as human symbols even where the study used another organism, and not in the table's order.

Column: mmc2.xlsx-Sheet_1-Unnamed_2
Caption: 0, and this identified upregulated genes in each dataset (shown in sheets 1–5 of **Table S1**)  Table S1. Upregulated Genes in the Day-2 Microarray Dataset Compared with that for Day 0
Genes (432): TMEM204 ODAD4 NEUROG2 DLX5 CDH10 EGFLAM SERPIND1 PTGR3 TMEM132C CCDC92 ABCB4 SGPP2 ACVR1C TLDC2 PAX7 SULF2 SLC2A4 PAX2 SP6 SP5 HOXD4 ASPSCR1 PPP1R14C HOXB3 MGST2 OSCP1 TSHZ1 ADAMTSL2 ERI1 PRELID3A HAS2 SPAG11B QRFPR LY6G6D DONSON FADS1 NMS NRCAM RPL27A CTXN3 WLS SLC47A1 SMAD6 CEP97 CSMD3 ANXA2R NAA30 IL17REL FBLN2 ZNF385C KRT38 BNIP3 HOXD8 NRIP1 WASF1 NRAP GABRB2 LRRC66 DHX32 WASHC3 TAGLN3 SERTAD2 ELAC1 AFAP1L2 ALDH3A2 EFHD1 MELTF COL9A2 HSD17B7 MYZAP PRCP SERINC4 SHANK3 PCBP4 SP9 ZNRF3 RARB TMEM150C ZNF703 RETSAT TM7SF2 RASGRP3 PRSS56 COMMD3 NOG CDKN1A PCYT2 GREB1L CCDC85A NEUROD1 WNT5B MYO3B ARSI MESP1 VAMP8 ARHGAP20 DERA TRH LIX1 RGMA DYNC1I1 CIB4 POPDC2 CLCN5 PLAGL1 TSPAN18 TSPEAR CHI3L1 KRT74 SLC35F6 METTL24 TBX3 TMEM62 H1-0 LRMDA ACSL6 AOPEP HOXA2 PHLDB2 HES7 ITGB2 PSTPIP2 ENTHD1 DLC1 COL2A1 RBP1 SH3PXD2A HOXA5 ROR2 ZFHX3 DEFB104B SKAP1 IL1RAP RNF24 ADGRL3 PPP1R16A HOXC5 IDH2 BMP5 RGPD1 ZNF436 ARL4A DMTN RORA HOXB6 PLIN2 INSIG2 LMO2 SOX17 ZBTB10 APLNR CYP11A1 HOXD3 AZIN2 VIL1 TLE3 CKMT2 SLITRK5 CDH7 CTSO NPHP1 KRT23 DKK1 PLPP4 ADGRG6 FST TRPM3 SRARP FRMPD1 HOXD1 EFCAB6 CCDC167 C2orf66 ACCS SPATA18 KCNE2 SPATA31A3 MAML3 CD1D FGF9 HHIPL2 ALLC REC8 ZEB2 DEFA6 PRTG KREMEN1 HOXA4 PDE4D AKAP4 MMP2 PREX1 SLAMF1 ACSS2 FKBP9 PYGO1 GGH YAF2 MSX2 SPOCK1 NR0B1 LTC4S PHC2 FIGNL1 SLC6A7 SH3RF3 IL1R1 EGLN1 BHLHE40 SCML1 MROH8 STT3B SQOR PRXL2A NRP2 ZFP2 BCORL1 NANP FRMD4B SKAP2 SAMD5 PTK7 TTC29 MLLT3 TIFA GLI3 STIM1 ISM2 PFKFB4 TCF7 NOL3 FGF17 TXNIP DACH1 ZNF503 LIMCH1 PDK1 PCDH9 ATOH8 EYA4 LDB2 SIAE FREM1 EFNA4 VAMP5 DEFA5 DMD FOXA1 HOXC8 NUDT6 FNDC5 PLA2G2C RBM20 CYB5D2 IL31RA IL10 MEIS1 AXIN2 DHRS3 TIRAP C11orf87 DACT1 ODC1 SLC30A4 LEF1 MACROH2A1 C8orf48 CCL26 DDHD2 MACROH2A2 MYL3 MBNL3 MSGN1 ZNF518B DPYSL5 LGALS13 SOAT1 HOXA1 HDC RNF43 MEIG1 ISM1 GUCY1A1 GAD1 EPHA4 HUNK TCF4 PKNOX2 ZKSCAN2 CMKLR1 KRT19 CD8B CRABP2 PMCH SLC1A4 PCDH19 NBPF15 CA4 LYPD6B CASP7 BORCS7 CXCR4 MSI1 CCR7 GIP MIXL1 MNX1 TCEA3 CRTAC1 CCNO JOSD2 CCDC93 DNAI3 FBRS NOTUM DMRT2 KCTD16 MATCAP2 KCNJ8 AMER1 DKK4 TRMT9B ARSA ZSCAN1 CCDC60 NKD1 HOXA3 SRR PRDM1 SPINK1 PIK3R1 SLC16A3 BDKRB2 NRXN3 TSNAXIP1 SLCO2A1 TANC1 TRIM66 FUT8 KRT37 PCSK6 ZNF831 CPXM1 NEBL SPON1 FBXO24 FAM222A SPACA9 HOXB5 MCC TUBB8 LARP7 EDAR HHAT MAP2K5 NME5 ADGRV1 GPR83 HOXB8 SKA1 FGF7 SMYD2 RAB30 PRSS23 KAT2B CDH2 FPGT MEIS2 AGRP MUCL1 EPSTI1 HOXB9 STK31 SLC22A11 HOXB4 FZD1 FAM110D LPIN1 GATA6 CD36 KDM6B HOXB2 BBOF1 HMSD CCDC57 ZNF521 WNT3A DIO2 ADAMTS18 ENC1 HOXA7 CDH11 HTR1B MSX1 LRRC4C STRA6 CNTNAP3 TNS4 TBXT CNTNAP3B ACKR3 HOXC4 PRICKLE1 PIERCE2 FAM53B BBS9 PRUNE2 HOXC6 SMPX PAX3 CDX2 ABLIM1 NOD2 CCBE1 CDX1 COLEC12 HOXB7 TTLL2 CDH6 TRABD2A APCDD1 KIFAP3 RARRES1 LRAT SPAG4 RNF207 SPA17 FZD10 GRK4 CDX4 MVD RCN1

Column: mmc2.xlsx-Sheet_2-Unnamed_2
Caption: 0, and this identified upregulated genes in each dataset (shown in sheets 1–5 of **Table S1**)  Table S1. Upregulated Genes in the Day-2 Microarray Dataset Compared with that for Day 0
Genes (475): CACNG6 CDH7 FBLN2 MAML3 TG WDR86 SUN2 SPINK1 RNASEL HOXC8 IFI16 ZFHX3 ZSCAN1 GPR162 GIP AGT PRKD1 PCDH9 HOXB9 HOXB2 HOXB5 VXN BCDIN3D THNSL2 SPIN4 SP6 TTPA HINT3 PRXL2A SELENBP1 HOXB7 CLDN2 GDF10 ZNF503 CDH11 ATP6V1B1 HOXB8 TBXT STARD8 LEKR1 FADS1 MATCAP2 SERTAD2 BACE1 PPP1R14C PFN4 HOXC4 NCAM1 MUSTN1 FGF18 HOXB6 SRL ZNF436 CCDC85A PAX3 BBS9 TENM4 FZD1 HOXB3 MXRA8 HDAC6 TLE4 EPHB3 APOBEC2 SPON1 CRABP2 HS6ST2 GHR NPY MYO7A SYBU FOXF1 MESP1 CGA SMYD2 APLNR GREB1L TCEA3 CD6 B3GNT8 HOXA5 BCO2 SLC6A7 LHX1 PGPEP1L SLC16A3 CTSO CRYGN UTS2B NPC1L1 AHNAK TMEM106A NHLH1 SPAG4 HOXC9 HOXA6 WNT1 LRRC4C SKAP2 TTC29 ZEB1 TRH KDM6B PBK PAX7 SSTR2 ZEB2 PIERCE2 NRL DLC1 LRRC55 LEF1 TANC1 COL22A1 KCNE2 CNKSR3 PLXNA2 COPZ2 SMAD6 ARRDC3 CELF3 ASXL3 RBFOX1 PRTG BMPER SP5 CEBPE SEMA3B MDK NOL3 NRP1 ZNF214 LIMCH1 HHAT FNDC5 ADAMTS18 CIRBP CCNO SCN7A ANXA2R KDM3A RAB26 FKBP9 LIN7B RARRES1 MSX1 CNTNAP4 THSD1 HOXD8 ENO3 STK31 ZIM2 CRB2 KIFAP3 NEUROG1 SNAI2 TSHZ2 FRS3 CLBA1 HES5 ARRDC4 EPHA4 SEMA6D CPA1 D2HGDH TSHZ1 ATOH8 TLDC2 GAS1 PIGX SMOC1 SCML1 SDK2 OSCP1 WFIKKN1 FBXO10 ZMIZ1 DLX3 ZFP2 CCDC60 LRRTM1 MEOX1 TMEM88 PRRX1 METTL24 RNF24 FIGNL1 CCNG2 BMP5 DEFA5 SDCCAG8 ACKR3 EFEMP2 MSX2 HOXD4 NKD1 RBP1 CDH10 ST6GALNAC2 SLC5A7 LDHA TEX30 COMMD3 NRXN3 FBXO4 SULF2 KLF3 PIGR TRMT9B SULT1C2 WNT8A DRC2 TRIM63 LIX1 TSPAN18 GATA6 NOG FGFBP1 NBPF15 FRRS1L PRDM1 HEMK1 HOXA1 HOXA4 HAND2 PCBP4 ARID3A PDE11A ZNF518B PIK3R3 KLHL27 AZIN2 PGF GRK5 PSTPIP1 PIK3R1 DKK1 GSTA4 CYB5D2 CCR7 YAF2 GRHL3 FZD4 NOTUM SPACA9 HOXD3 RBM20 ARPC4-TTLL3 ITIH4 TIAM1 NAALAD2 CD99 CUL7 GABRB2 CPXM1 HOXA3 RNF43 GRK4 ULK2 FAM222A BDKRB2 BORCS7 APCDD1 IGF2 SYTL3 PGLYRP2 DDHD2 SLC30A4 MEIS2 ABCA12 CA4 H1-0 CAMK2B THBS3 STOX1 PSAPL1 SLCO2A1 MLLT3 NEUROG2 HOXC6 MAP2 RCOR2 TMEM132A TIFA TANC2 PLCE1 ROBO2 OXSM DERA NDNF SGCG CCDC102B BNIP3 ZBTB10 ISX NRP2 MSGN1 NCOA6 COXFA4L3 TXNIP KCNJ12 ABCG2 DMD ANGPT2 GDF11 PKNOX2 MMP2 BMI1 BCORL1 MYZAP PNPLA4 FAM161B CADM1 STRA6 GNG2 SSBP2 COL9A2 TGFBI MYL3 VAX2 PLIN2 CNR1 PAX6 ETFRF1 NAIP TRIM17 PDGFRA COXFA4L2 DLK2 BBOF1 CYP26A1 GMPR FREM1 NRIP1 ITGA8 FAM110D SLC40A1 REC8 ANKMY2 DNAI4 HGSNAT HAS2 DPYSL5 IGFBP5 OSR1 NEUROD1 HOXB4 TFPI HOXD1 ZC3H12C SQOR INSIG2 IRF9 NRCAM IFT70A TSPYL2 PRICKLE1 WNT3A CDX1 SDSL SRR TMEM132C MAN1A1 COL2A1 TBX3 FZD2 PHC2 CLXN LRRC10B GUCY1A1 ATP2B4 NUDT6 MEIS1 FANK1 CDX4 SEBOX CDX2 WNT5B DDIT4 SEMA3E MACROH2A2 FBRS NME5 TMEM169 GAD1 FBXO24 TF HOXC5 SKOR1 SCUBE3 ARL4C CACNA1D MYF6 ADAMTS9 MBNL3 BMP4 IP6K3 RNF207 EYA4 PLAGL1 FIGNL2 FZD10 RHCE ROR2 MEST CSAD CCDC92 DACH1 C16orf86 HHIPL2 SLC6A12 RASGEF1B HES7 CDKN2D PFKFB4 SKAP1 RARB RBKS STIM1 EXOC3L4 CDH6 ADHFE1 CCDC183 ZNF385C SERPING1 DHRS3 ELAVL4 GPC6 KAT2B HOXA2 DHX32 AFF3 NTRK1 ZNF446 METRN ZNF44 IRX3 ZNF823 PYGO1 MELTF WNT5A RHOU DACT3 CES5A LNPK IGFBP2 SHC2 MYOF XPA SOAT1 CCDC167 DLL3 SMPD1 RSPO2 ZNF703 KCNJ18 ZBTB16 RIN2 MUCL1 COTL1 WLS LYPD1 ELF3 CCDC160 PTGR3 PDK1 RPH3AL CRTAC1 HOXA7 FOXA1 USP3 RFX6 TP53INP1 ABCA5 CHRNA3

Column: mmc2.xlsx-Sheet_3-Unnamed_2
Caption: 0, and this identified upregulated genes in each dataset (shown in sheets 1–5 of **Table S1**)  Table S1. Upregulated Genes in the Day-2 Microarray Dataset Compared with that for Day 0
Genes (1308): WDR33 GDI1 TANC2 CDON MVB12B WNT16 SYT9 CCDC30 SRR CDH10 FLNC NCOA6 SLCO2A1 TP53INP1 ZC3H6 CNTN2 DDAH2 PXDNL SUN2 NPR3 ARRDC3 LIMCH1 FBLN2 OSR1 TTLL11 FCRLB AKR1C8 THBS3 RGL1 IP6K3 ELAVL3 MPPED2 SLC9B1 CCDC160 DYRK4 PAX7 SRL KCNK2 TTC21A ZCWPW2 RAB36 TRIL DNAJC27 NBPF12 CALCOCO2 PARVA ZBTB16 D2HGDH CCNB3 LPXN FPGT-TNNI3K KLHL27 PBXIP1 GDF10 FAM181A MPP2 MAFB P4HA1 BTG1 COL7A1 HES7 ZNF385B LHX1 NPC1L1 SRGAP3 DERA SH3PXD2A CDH11 ASXL3 HOXB7 NHERF4 SQOR TMEM107 ARNT2 HOXA7 SCGN PALS1 SCML2 ZEB1 NUP62CL DYNC2LI1 SMAD9 AKAP4 SETBP1 DYRK3 DNAI4 ABCA5 MTCH2 LZTFL1 LRCH2 GORAB PRDM8 FAM161B BBS9 TSPYL4 ZKSCAN8 BMP5 EFNB3 FTCD POPDC2 ABHD14A ALDH1A2 PCDHB6 PDLIM7 WASHC3 CLEC18C ELF3 H1-10 PNPLA4 TSHZ2 ZNF441 CIMAP1B SGK2 DNAI7 MXI1 CIRBP DCDC1 LYRM9 TRIM17 EXD3 ALDH5A1 MATCAP2 DNAH6 TULP1 HOXA2 RTN1 SEMA4F IRX3 ENC1 HSD17B8 CDX2 BCO1 ERRFI1 IQCH RBMS3 ZNF70 SPACA3 EFNB2 MSRB2 NXPH3 UBXN11 BTG2 DNAH7 EFNB1 TRIM66 ZNF823 LETMD1 TAGLN3 HOXD4 TBC1D26 PYROXD2 RBP1 EBF4 ZC3H12B MATCAP1 NAALAD2 EPHX2 CBFA2T2 SHISAL2A NRP1 PCTP IFT122 ZNF558 FOXN4 PHYKPL ZIC4 MTHFSD TMEM175 SCG5 SRSF12 NR2F2 ELAVL4 LYST PELI2 EPM2AIP1 RNF150 CCDC170 EFCAB7 CAB39L C11orf87 YAP1 BMI1 MXD1 TEKT2 HOXB3 RNF207 DTX4 SLIT3 PFN2 ZBED8 PGPEP1L HES5 ZNF704 CACNB3 CXXC4 FKBP9 SSBP2 DOCK10 RCSD1 FRMD3 APLNR CEMIP KDM1B METTL27 YPEL2 SELENBP1 POU3F2 PPFIA4 ANAPC16 PRAM1 ATXN3 ARPIN H2AC25 LMOD1 LRMDA CTHRC1 PAX6 TSNAXIP1 ZNF44 LRRC36 PHACTR1 SNAP25 NTRK2 NRGN SNCG SPINK1 RNASEL TMEM132C NEUROD1 PIGX ZNF518B SLC4A5 HFM1 MLLT3 TECRL RRAGB ZSWIM5 IFT70A GKAP1 STMN2 WDR86 TMEM263 NEBL BBS1 PDGFRA C11orf91 KIF24 LYSMD1 CAMK2D SLC30A4 PCDHA3 GGT7 IQCK ST6GALNAC2 NOG ZC3H12C FLRT3 PRSS23 ARMC3 LAMP5 HOXB4 CDK5RAP3 CD99 ST6GALNAC3 PRAF2 RAB22A HOXB1 NME5 HOXB9 WNT5B CLSTN2 GAS2 PEX2 CCDC85A MLLT6 MYH7B TERF2IP FAM228B PDE1B TMEM88 DKK1 KLF3 LIX1 BOC PRTG TENM4 CCDC92 C5 CD99L2 SLC5A7 AHI1 FABP1 THNSL1 UCN ME3 SIMC1 ADCY6 ARMC12 CRB2 ABCB4 YAF2 SAMTOR SCUBE2 LPIN1 NDNF STK31 C17orf78 GJB1 HOXD3 MEGF9 MUCL1 ELAC1 SULF2 ATP6V1G2 RHCE FAM110B MCF2L SULT1C4 MCHR1 KLHDC1 TSGA10IP BDKRB2 TMEM182 BTBD3 ARPC4-TTLL3 PLAGL1 ANKMY2 ADGRG1 DYNC1I1 HOXC8 INMT DYNLT2B HOXA6 NTN5 CFAP70 WNT2B REC8 ZNF442 FBXO10 ISM1 GPR20 MPI GLB1L NKD1 TTC29 NEK9 RFTN2 DACT3 RPH3AL MXD3 AFF3 VPS28 MSX1 AKAP3 GGACT CSAD NBPF14 PIERCE2 SLC25A27 XPA CLK1 SPON1 TPBG HOXC4 RARA CD7 CCDC60 HHAT WDR31 SLC40A1 WNT1 DCAF8L2 EPHA4 MEIS2 MXD4 HOMEZ CFAP206 PPCDC HCFC2 CHRNA3 GLI3 CORIN FZD10 CELSR2 SGCG CTBS DHRS3 GPX7 ENKUR DAPK2 NAP1L5 TMCC3 HNF1B MELTF RASGRP3 EBF3 CATIP RHOU TTC33 HP1BP3 KIAA1217 DDIT4 SLC16A4 SH3RF2 FNDC5 ZFPM2 STON1 ACKR3 ODAD4 ZNF385C CNKSR3 BMPER MACROH2A1 NUDT6 SRRM4 CD163 RAB26 ZNF438 SMIM17 TM4SF4 ZSWIM6 KBTBD3 C8orf34 SMPD1 TSPYL2 CCDC178 SIL1 CRABP2 PAX3 RD3 MAML3 TAL2 F7 ITPRID2 SNAI2 PMP22 ARHGEF17 ARSI TMEM150C CNR1 DMD HAND2 FRRS1L BMP4 ULK2 ZNF251 CPE OXSM PBX4 MST1 MYL4 MYF6 GRIA1 SLC44A5 PGLYRP2 ZMYND12 FAM117A GABRB2 DMRTC1 COPZ2 TSPAN18 WNT3A TTC3 TMTC2 CHI3L1 NDRG1 DLL4 PRMT8 PRSS53 CTNND2 ZFP14 SYBU ADAMTS9 NRG1 ZNF287 ADAMTS18 MTTP ZNF503 CLDN2 ZNF432 AXIN2 IL11RA RHOB SOX6 EVA1B TMX4 RGS22 TBC1D19 CEP41 HOXC6 CEP19 ZNF846 ADAMTSL1 GPR162 MMRN1 WFIKKN1 APOLD1 HGSNAT S1PR1 ZHX1 CAMK1G RWDD2B PRKD1 H2BW2 COL28A1 PTGR3 SFT2D3 CADM1 SERPING1 AGT ZNF436 SP5 WDR5B NBPF8 NCOA7 CFAP144 ZNF521 ITGA8 KCNIP1 SEMA3C PPEF1 PER2 FADS1 ARRDC4 SCUBE1 TCP11 HYI CKAP2 KIFAP3 SMYD2 SDCCAG8 GGT6 GTF2IRD2 KCNA4 TLDC2 COL4A6 ZNF280C TOM1L2 PLXNA2 TRMT9B TIAM1 MNMIP1 BNC1 PLCE1 FAM229B LRP12 SSTR5 SERP2 PPP1R3E FOXA2 LNPK SPACA6 IDH2 RBBP9 SCML1 RBKS ARL4C CCDC80 SERTAD2 C1QTNF3 COL2A1 SGPP2 SYNJ1 EVA1A GUCY1A1 RBM20 CACNA2D4 CBFB SP6 PEX11G CADM3 BCORL1 FGF9 GTF2IRD2B ST8SIA1 GADD45A MXRA8 CELF3 CAT PPP1R3C GHR PCDH17 HSF2 FBXL17 NEUROG2 BCO2 POSTN MAP6 GAD1 DRC2 MRC2 SKAP1 VAX2 DPYD CDK19 MAP1A MEIS1 LRRC55 MAK GALC METRN CFAP96 KLHL22 BRINP2 NBPF1 NBAS PARP11 FKBP7 CLDN11 NAIP MYOM2 NIPSNAP3B PKNOX2 TTLL1 GPC5 PCDHA2 HOXA1 SDK2 RND1 MSX2 CCDC7 SDSL AFAP1L2 THPO CACNA1E MSRB3 PREX1 LRRN2 SNX1 SKAP2 NCAM1 TMED4 MFNG SCUBE3 EFEMP2 SOX1 PALLD COLQ RRAD CLEC18B DPYSL5 FREM1 THSD7A RPS6KA3 FZD1 APBA2 MAP2 IER5L IFI16 SMOC1 PDE1A HOXD8 LRP2 PPP1R14C CADPS CDKN2C CPAMD8 WNT5A TRH SLC39A5 SEBOX RCBTB2 SMDT1 PGA3 MAN1A1 CDH17 RGMA FGFR2 MEST STOX1 ARHGEF25 LEMD1 ZC2HC1C IL6ST CFAP69 ISYNA1 COXFA4L2 HMGB2 KCNE2 CTF1 LIPG ODF2 BORCS7 ZBTB10 NFATC4 DLK2 PCDHGB6 CA4 GOLGA8A CPA1 APCDD1 ZNF688 LIN7A NPHP1 RAB38 SLC16A14 CYP26A1 NEXMIF KIRREL3 DLL3 TDRD3 SLC9B2 ADGRL3 CLSTN3 NLRP14 CLXN PBX1 ARL3 CNOT6 CCDC74B CATSPER2 FBLN7 PSAPL1 C9orf50 CAPN2 ONECUT2 MBNL2 DCTN3 CCDC180 PRRT2 ASIC1 GPA33 IQCN RFX3 STRA6 CST5 POU3F4 ARSD EBF1 WDR19 TMSB15B TMEM240 CLIP1 COLEC12 TCEA2 ANGPTL8 CSRNP3 KDM3A ZNF433 SLC6A7 TMEM106A ABHD14B YPEL1 BBS2 ADHFE1 ALG9 GSTA4 HDAC10 EPSTI1 C16orf86 SPATA7 CDH16 SEMA3B ARK2C PDZRN4 FAM181B BCDIN3D PCDHA9 NEK5 BIVM LCA5 FAM227A CDH7 RTL5 MUSTN1 KLB NRP2 FAM151B ARFRP1 MPZL2 AIM2 THSD1 CYB5D2 MKRN3 TMEM31 TBC1D3B RGS5 PCDH19 C1RL CCDC148 HOXD1 SCMH1 GLIS1 SPAG4 BAALC LOC728392 ZIM2 SLC16A3 PDZRN3 COL4A5 NTN4 BACE1 TRIM45 LRIG3 COL9A2 FRZB NTRK1 HINT3 KLLN ZNF706 STAT4 PRXL2A H6PD CFAP91 GAS1 DHX32 ADGRD1 KATNBL1 CCNDBP1 DAAM1 PCDH9 ONECUT3 ZFP2 SEMA6D DYNLRB2 FAM221B PMPCB HMGCLL1 WNT10B ASRGL1 HOXB2 MBTPS2 CAMK2N1 ING4 AJUBA HOXA3 KAT2B ATP7A SAPCD1 C11orf65 RALGDS VXN TTLL6 LCE6A DNALI1 DCLK2 NEUROG1 LRRN4 ENOX1 CFAP300 TCAF1 TF H2AC19 CPLANE1 KLHDC9 ZNF354C CXCR4 TNFAIP1 VIM PSD2 TNFRSF19 TBC1D3C IGFBP5 TMEM67 BEND5 TK2 GPC3 FAM149B1 PCDHGA8 CBFA2T3 ATP7B DENND2B FZD4 FBXL2 FCAMR TET2 BCL7A PHYHIPL FAM222A FBXL20 LSM11 SULT1C2 SHC2 SOAT1 NID2 PGF FADS6 ELOVL2 UQCC6 CHST3 CALCOCO1 HAS2 PIGQ VMAC ROBO2 CHCT1 GPRASP1 KLHDC8B CEP112 ADAM17 CNTN4 GNE CHRD SSTR2 MSH5 CACNG6 IZUMO4 PRRX1 RBM5 CUL7 HOXB5 FKTN PLIN2 PRDM6 PAX8 PHC2 ENPP2 RFX4 EFCAB6 GLIS3 GFRA3 LYPD1 DDX17 RSPO3 C1QTNF6 GATA3 KLHL24 HOXA4 PDK1 NRIP1 CES5A LRRC24 TMEM176B HDAC6 CA14 TAPT1 EPB41L5 HOXC9 BMF CLBA1 TMEM8B CTSO FIGNL2 IFT140 CUL9 TG CDKN2D FAM13B GREB1L NINL CDH2 CDNF C2orf66 ATOSB NEO1 DDHD2 ETFRF1 LOXL4 FAM110D LUM SCAPER SPATA4 RNF24 HOXA5 NCALD RIN2 NOL3 PIK3R3 NRXN3 GAA CFAP276 DACH1 LSAMP ARSA PVALEF TIFA MDGA1 DAZAP2 PLXNA4 IQCE FOXA1 ST3GAL5 UCN2 GRK5 SORCS3 ZSCAN1 ZNF25 RFX2 DSCAML1 PLEKHA6 H1-0 DPF3 SLC6A12 IDNK PSTPIP1 NBPF11 MAL FBN2 ZBTB20 ASAP1 KRTAP10-12 SLIT1 TRPC4 WASF1 PCBD1 SYTL3 WLS NUDT19 ZNF491 NEK3 ZSCAN26 ZIC5 CDH24 LIPC TMEM97 LRP4 VPS37D ARHGEF28 JMJD7-PLA2G4B ARMH1 IFI27L2 MYOF USH1C FZD2 ZNF514 TFPI HNF1A ZFP30 DLC1 PYGO1 EVC CDC42EP4 PLCH1 DOCK7 TRANK1 FBRS TCTN1 CFAP43 TIGD6 DNAJC15 PROS1 IGFBP2 CDH12 MESP1 APPBP2 THSD4 FAIM2 SLC44A3 MBNL3 DENND2A MAPK10 CMTM2 USP3 EGFL8 LRATD1 EMX2 TMSB15A HS6ST2 FBXL14 CCNG2 DCAF5 COL22A1 RASL10B FABP7 RAB11FIP2 SPOCK2 MAGI3 NXF2 PABIR3 TMEM86A ISX CMTM5 CSN3 ZNF506 PLEKHG3 ST8SIA2 TANC1 MERTK CXCL14 SEC31B ACRBP MYO16 HES1 MAMLD1 ZNF226 THNSL2 AGRP DLX5 PTPRD SMAD6 MBD5 HOXC5 CRTAC1 PTPN21 CASD1 GOLGA1 FANK1 LRRC10B APLP1 HPCA CCDC167 CNTNAP4 FAM89A EYA4 PIGR MDK ODC1 ZFHX4 B3GLCT PRR3 LMX1A KCNRG ZNF587 HHIPL2 ABCA12 FRMD4B ITIH4 CFAP418 BBOF1 LIX1L PBK HHIP ZSCAN20 CNTNAP3 FIGNL1 LRCOL1 AHNAK NR2F1 STIM1 SMN1 ATOH8 ZIC1 HECTD4 AZIN2 NEDD9 TXNDC15 TRPM3 RSPH14 GPCPD1 GDF11 GSTM3 ANGPT2 ZNF862 IQUB MACROH2A2 FBXO24 USP40 NAT8 IFT38 KCNC1 RHOXF1 FBXO4 TECPR1 LRRC4 SAXO6 METTL24 RARRES1 ASTN1 NOTUM KDM6B KIRREL1 EID2B ST8SIA4 HOXB8 GPC6 DEFA6 CRYGN NRCAM CCDC102B CRYBA1 GFRA1 FAM47E LIN7B KCNJ4 CST3 AMHR2 ATP9A GRK4 PFN4 IFI27 SMTNL2 IGFBPL1 ST3GAL3 SCRN2 RAD52 PLXNA3 SPACA9 MROH8 NPPA BAHCC1 LEF1 SPA17 PDE11A ENPP3 GATA2 PRICKLE1 FAM9B ENO3 EPHB3 SLC35E2B PCDH8 IRF9 SAXO4 RARB RSPH1 NEUROD4 WDR13 CFAP184 LEKR1 VWA5B1 MOK INSIG2 CACNA1G FGF18 CCDC85C CDX1 GALP TENT5A HEMK1 MAPDA GLIPR2 CCDC183 PLSCR5 EMID1 KMT2E CEP131 SHC4 VANGL2 NBPF15 EFHC1 CERCAM AMIGO1 PROX1 TSHZ1 TMEM132A CLIP3 WDR54 PLEKHG1 ZNF703 LNPEP TMEM169 CCDC191 TPPP3 POLR3GL PLEKHB1 ZNF540 ATP6V1B1 VTCN1 SPICE1 HEY1 TMOD4 TMEM176A TRMT10A ARHGAP24 PIK3R1 LRRC4C FRS3 ANKRD37 STARD8 RBFOX1 NOVA1 RUFY2 NEURL3 OSCP1 A1CF NHLH1 GSTM2 PRICKLE2 CDH6 IGF2 CCT6B TXNIP ZNF699 ANXA2R MYBL1 F2 NPY ARID5B ZNF214 MEIG1 PCBP4 CLIP4 ZFP90 HABP4 TKTL1 CEP97 HES4 CTNNA2 TSPOAP1 TGFBI TBC1D9 GATA6 TLE4 TRIM63 ZFHX3 TNC CNTNAP3B HIVEP3 RDM1 ZNF428 IFIT5 THRA DRD2 SLITRK5 COMMD3 RASGEF1B ZNF446 CARF HOXB6 LYRM1 CCNO B3GNT8 CPXM1 WSB1 ZEB2 PDCD4 FOXJ1 TCEA3

Column: mmc2.xlsx-Sheet_4-Unnamed_2
Caption: 0, and this identified upregulated genes in each dataset (shown in sheets 1–5 of **Table S1**)  Table S1. Upregulated Genes in the Day-2 Microarray Dataset Compared with that for Day 0
Genes (1433): GALP PI4KA MYLK4 TLDC2 TSPOAP1 FIGNL2 PALM CRPPA HAND2 LOC647264 GAS1 HOXC8 DZIP1L OSR1 TMEM106A IKZF2 MYO16 LPIN1 CDHR5 PDCD4 PRIMPOL ANAPC16 SMAD9 ALG9 COL11A2 NXPH2 FAXDC2 ATP9A TENM4 ARID5B PPFIBP2 ZNF518B LOC728392 TMEM225B SMTNL2 NHERF4 PPARA TTC6 SP6 CRABP2 FOXA2 NUDT6 COL9A2 TPD52L1 LMOD1 H1-0 CA3 LIM2 MROH8 WLS CCDC85C EMP1 RSPH3 HNF1B EEF1AKMT1 PSAPL1 ASB9 TRANK1 ADHFE1 CLSTN3 SQOR PRAF2 KLHL22 CFAP184 MTCH2 RNASEL DSP CAMK2D PAX2 TPPP3 HOXB3 ACRBP HOXA5 MBNL3 DSC2 HOXC6 ING4 SGCG GRK5 EFCAB6 TTR TMEM31 SLC39A8 C16orf86 STIM1 ZSCAN1 FRRS1L IQCK CTSO RNF150 ST6GALNAC3 GTF2IRD2B SESN3 SERPINF1 KLK6 RBP1 RIMBP3 HOXC9 SAPCD1 TCF21 CPLANE2 ABCA4 GSTM3 SPATA9 LYPD6B DNAAF19 UNC5C CDK5RAP3 LRRC23 ADGRG6 SNAI2 BBS2 TPPP2 EFNB2 CCDC57 PACS2 PAX7 BMPER MSX1 ZNF432 SLC30A4 PYROXD2 LIPC CRYGN NOVA1 DUSP28 ADAMTS13 RGL1 SLC6A12 SEBOX KCNJ18 CFL2 ARHGAP6 DLK2 NEUROD1 DACH1 RILPL1 FAM13B SLC6A7 HGSNAT KLHL41 ZNF516 LYST SMAD6 CYP27C1 ALX1 WNT3A BOC DNAI4 CPA1 PLCE1 SRR B3GNT8 CTF1 SPMIP2 MINDY1 ATOSB AGPAT4 BMI1 ATF6B APPBP2 TECRL ZNF862 DNALI1 TSPYL4 PKIG GPX7 RCSD1 COPZ2 CES5A PIK3R3 MBD5 TFAP2A COL4A6 DAB2 MXRA8 CLIP4 FAM149B1 FCRLB BMP5 NRCAM SOSTDC1 EFNB3 SLC16A6 CCNG2 IDNK HPCA MLC1 HOXB4 SCN2B STOX1 GRK4 UBXN11 APOBEC3F B4GALT1 IZUMO4 FBLN7 SKAP2 POPDC3 COLEC12 CDH11 CCDC191 MYL5 BNIP5 CDON ZNF446 MYRF HIVEP3 ARL3 PXK NOG GATA2 PRDM1 CTBS KMT2E SCUBE3 MYOF DCAF5 ST6GALNAC2 RARA LIMCH1 FXYD6 TCEA3 TRIM66 TNNI1 ZFPM2 PRDM12 LPXN TSNAXIP1 KCNE2 EDDM3A TANC1 GSTM1 ISM2 TAGLN3 ZNF425 SULT1A4 ENTPD4 IRX5 SMARCD3 CNPY4 ROGDI ALX3 USH1C NR2F2 RNASE4 CDH10 WDR19 IFI16 RTL5 SOAT1 ARSA SLC40A1 RERG DYNLT2B ANGPTL8 DACT3 ZNF441 STRA6 TBC1D3B HEXD ST8SIA2 SMPD1 SPON1 C5orf24 ARL4C CDX2 RBKS HOMEZ GATA4 IP6K3 MYLK3 SEMA3D GAA MVB12B NEK9 ENPP2 ID2 APOLD1 CCDC183 GFRA1 DHX32 PCDH17 HOXA9 BTN2A2 WT1 ITGA8 WNT5B FGD3 WFIKKN1 ULK2 SLC22A5 IFT140 SCML4 WDR13 ZNF831 CHCT1 CDNF COL4A5 SIRT2 RSPH1 ST3GAL1 KDM1B RAB22A DMD NR2F1 RPS6KA3 PPP1R3C RBM5 ARRDC4 GOLGA1 NUDT19 EBF3 NOSTRIN HDAC6 HS6ST2 PLSCR5 ELOVL2 TMEM132A XXYLT1 GRIN2A BCO1 CCDC160 ACSF2 DOK4 NBPF9 KCNMA1 MAGED1 ZNF438 APC2 KIAA1217 METTL24 KRT8 WNT11 ADAMTS6 COL6A2 ZKSCAN1 PYGO1 TTLL1 TBC1D26 ZNF514 CRTC3 LRRC55 SERTAD2 SLC9B2 ABHD14A DDIT4 PLAT SPAG16 BBOF1 PGF THNSL2 ABCA10 TBC1D19 MUC20 PCDHGA8 ZNF436 RPS6KA5 NCKAP5 BDKRB2 CAPN2 KALRN IGFBP6 SAMTOR SMAD3 CHRM1 ZNF70 HHIP THSD1 ISYNA1 RIPOR3 ARHGAP29 METRN POU4F1 NBPF8 HOXA4 AGT FAM161B C5 ASXL3 ARHGAP10 SELENBP1 HOXC5 BCL7A AGO4 PAX3 ISX SPA17 ENOX1 GRIA4 SLC29A4 ISLR CTSZ TMEM86A TMSB15B TBC1D3C TLE6 CCDC159 GPER1 DPF3 FZD1 TRPC4 DAZAP2 FAM221B KIFAP3 LHX1 TMPRSS5 DDC PRSS27 SNAP25 ZNF428 AKR1B15 HOXB6 SMIM1 WNT1 RRAGB BAHCC1 NPC1L1 LURAP1L TGM2 IQCE FZD2 KCNIP4 MLLT6 MDK SMOC1 KLHL35 PHC2 ZFHX3 ADCK5 FAM228B HOXA2 PPP1R14C NABP1 CHST3 FAM135B HAND1 NID2 MED13L DLK1 FANK1 STARD5 COMMD3 SVEP1 GDF6 GNG2 ELF3 FPGT-TNNI3K ARSD CADM1 NRP2 DENND2B SOST CCDC60 AZIN2 ALDH5A1 WNT10B BCDIN3D TTLL11 MCC DMRT3 RWDD2B CERCAM TBX5 FBXO24 TTC21A XPA PDGFRA MAOA SCMH1 PNPLA4 TMEM8B AMIGO2 ZNF491 PTGR3 EID2B SH3RF2 HYI TCTN1 TSHZ1 IL6ST CFAP418 MLLT3 ZNF280D CDKN2C NEMP2 THRA POU3F2 ZNF251 SPATA4 CACNA2D4 COL5A2 TBC1D9 ELAPOR2 MAGEB3 ABCA5 SPAG4 WASHC3 TRIM63 SCUBE2 AKR1D1 ARHGAP28 RARRES1 ZNF362 SRL MLLT11 TGFBI PRPH GPC6 PCDHA3 PDIK1L B3GALT6 TMTC2 ALPK2 GLB1L FAM181B PIK3IP1 DNAJC15 CCDC74B ELAVL4 CETN2 PGLYRP2 C11orf91 CD6 SPATA7 HMGCLL1 EDNRA CADM3 CCT6B WNT5A TYRP1 FBXL17 LTB TVP23C-CDRT4 EBF1 HMCN1 RIMBP2 ABCA13 HOXD1 POLR3GL WASF1 NBPF10 CATIP MAL POSTN SULT1C2 NUP62CL MOB3A AANAT THBS3 DRC2 HSD3B1 PIGR VPS37D RARB BRINP2 LRCOL1 CAPS ZNF433 MPZ ITPRID2 CHRNA3 ZNF506 SLC66A2 FOXL1 MSX2 PKP2 SOX9 F7 MDGA1 CACNA1G MAGI3 RSPH14 LIX1 DLC1 BRINP3 MRTFB FABP7 APCDD1 LMF1 RSPO2 CARF HAPLN1 BBS1 HGF EFEMP2 GRIN3B TWIST1 CCDC170 FADS6 CACNB3 RFX6 EBF4 CST3 SDCCAG8 DDHD2 MAPRE3 LRRTM1 LRRC4C DUSP9 HECW2 ABITRAM CHRNA4 PEX11G FBXL2 LRRC24 CAMK1G PDE7B PCDH7 TSPAN18 ONECUT3 AMHR2 TIGD6 MXD4 ZNF396 ZNF606 TANC2 ACP2 ASIC1 ARPIN ENO3 FAH PLXNA4 FCSK ZNF385C CLEC18B HOMER3 ASCL1 RHCE DPYSL5 TIPARP ARK2C ZHX1 SOX5 NR0B1 VXN FAM167A HOXD8 BIVM GPR162 SNCAIP C9orf50 CEMIP PRKD1 C8orf48 RALGDS IKZF4 PARVA FXYD2 EYA2 CCDC178 EPHX2 WDR17 JHY FOXA1 KIRREL3 HOXB9 DPP7 TEKT2 HCFC2 WDR31 ZFP2 NOD1 RHOB FAM222A TMEM67 FREM1 MELTF COL2A1 CIRBP NPR3 CTDSP1 TBX3 FAM229B TCEA2 PTPRD MAN1A1 PDLIM7 TMEM176B DMRTC1 NPY IFT88 RFTN2 COL6A1 PRMT2IP HINT3 ARHGEF25 ARHGEF3 CD36 DRC7 EXTL1 ELAC1 SVIL SDSL PROS1 CALCOCO1 EMP2 NBPF15 ADGRA2 PCDH9 ZFHX4 PVALEF CDIN1 SHC2 CLK1 PEX39 RNF24 CFAP43 RBM4B ZMYND12 DYNLRB2 BORCS7 ZKSCAN7 GATA5 PCDHGB6 ADCY7 CACNG6 FOXK1 RHOBTB3 ZNF302 GTF2IRD2 TMEM107 KLHDC8B COL22A1 ADGRL3 MYL4 PHACTR1 CD99L2 ZNF214 DYNC1I1 PPARG GPCPD1 CLXN SCUBE1 DNAH6 CCDC102A NSG2 MXD1 MTR CBFA2T3 ARNT2 TRO FKBP9 ST8SIA1 PRR3 RBBP9 SLIT1 HHAT ANKMY2 CLSTN2 IDH2 ARPC4-TTLL3 ACCS CYP3A5 CRB2 DHRS3 PRRT4 PCBP4 EYA4 GPA33 CDH16 ARMC3 NAT8 ADCY6 FOXP1 MFAP4 NDNF CACNA1D KLF3 PIK3R1 ERI2 ADAMTSL1 PITX2 ZNF503 PRRX1 BNC2 CPLANE1 PDE4D CDX1 NEDD9 IFI27L2 NBPF1 STAR SPACA9 SMYD2 GLIS3 PLEKHA6 AIM2 MAFB COXFA4L3 ATP7A SEMA3C STK31 HFM1 FRMD4B NEUROG1 TMEM272 TMEM182 PLAGL1 GPSM1 RSPO3 FAM110D KRTAP21-2 GSTA4 CNKSR3 DNAH10 ST3GAL3 PCDH8 TMX4 EPHA4 TCAF1 TBX2 SOS2 FABP1 CLBA1 SRRM4 RBM20 CCDC180 CD163 HHIPL2 HOXA6 TNF STARD8 IGIP DDR2 ALX4 HOXA3 TRIM17 GFRA3 SAXO6 LRRN4 GSTM2 CABCOCO1 TM4SF4 ZNF823 ADRA1B SOX6 DCTN3 NDFIP1 COL6A6 ARRDC3 MDFI APOBEC2 ZNF25 SGSH DSCAML1 MSH5 TSPAN32 ARHGEF28 TCF25 MOK FNDC5 SLITRK6 TRMT9B BNC1 FGF7 CDH7 NLRP14 ONECUT2 CDKN2D CCDC102B SUN2 TRMT10A SCGN KCNJ8 USP40 C1RL ACTR8 PRSS56 FOXD3 EPB41L5 NEURL3 UCN PRDM6 MEIG1 PMPCB ALOX5AP FAM47E CLCN5 FIGNL1 EPSTI1 CCDC80 SOWAHB LRRC63 SLCO2A1 TECPR1 RBFOX1 MATCAP2 ARHGAP24 ZEB1 BMP4 CHN2 DDX17 PIGQ F2 ANXA2R TSPYL2 LRRC32 SPEF2 FAIM2 TMEM88 CYP3A7 GDF11 EFCAB7 WDR5B CUL7 MAPK10 GALC C1QTNF6 RND1 CNR1 RASGEF1B FAM89A CTSB FOXF1 TTC3 KLHDC1 KLHL27 WDR49 PLEKHG1 KCNJ13 MFGE8 ZC3H12B CC2D2A KCNC1 IGFBP5 CNTNAP4 PALLD NKD1 FMOD PRDM16 OPRL1 KRTAP10-12 USP3 LAMP5 LRRC36 SH3BP5 HOXB5 CD52 IRX3 NTRK1 SYT10 LSAMP LYRM9 IFT70A FBXO4 TMCC3 LPAR6 MTTP ZNF703 IFIT1 ZSCAN26 ADGRG1 PCDHA2 CPAMD8 PPEF1 IL11RA EEPD1 NRIP1 MYH7B PBX1 PRKCE SOX17 CA12 CEP41 MAP6 NBPF14 IQCN ZNF584 ZNF688 USP27X PGPEP1L LRMDA SAXO4 BCORL1 SMIM17 CDK20 ZNF704 DLX3 NRXN3 CFI RIN2 DLX5 MEST CHD3 PRTG SPTLC3 TMEM79 ZNF226 OR52I2 PLXNA3 REC8 CYB5D2 CPE CGA NPHP1 DRD2 BEND5 FAM110B TNFAIP3 TSPAN6 FGF9 WSB1 SULT1A2 SSUH2 ZSWIM7 CPXM1 MACROH2A2 MST1 DCN CYP26B1 SMDT1 KRTAP6-3 FREM2 WNT2B PABPC5 BAALC RD3 MYF6 NCALD TNFAIP1 CYP26A1 MYL7 WDR86 D2HGDH ZCCHC24 SEC31B INMT EFNB1 GATA6 TSC22D3 PTPRE PDGFC SEMA6D SLC4A4 MITF SETBP1 NAALAD2 KDM6B CELF3 COL6A3 H6PD CUL9 MAPK12 PRSS35 PFN4 NINL PBK EXOC3L4 MUCL1 DYRK4 AGRP LIX1L KIRREL1 TRIM55 ATF7IP2 LNPEP STS ME3 MRAS SULT1C4 INTS6L PCDH20 MEOX1 ABCA12 RAB38 COL5A1 CDH6 CFAP47 DIRAS2 SKOR1 HEMK1 COL1A2 TXNDC15 DNAJB13 EMID1 PKNOX2 AMOT MAP1A ZNF521 FSHR PTPRH FBRS MATCAP1 CDKN1C SYTL3 MAPK8IP3 FLNC ZNF846 FRS3 POPDC2 SDK2 SGPP2 HES4 PHYKPL GUCA2B FSIP2 TKTL1 ADAMTS9 TFPI PLXNA2 RAB36 HOXD4 SRCIN1 PDZRN3 APBA2 HEY1 ASTN1 LARP7 MMRN1 CROT DLX6 NEK5 MACROH2A1 AXIN2 SLC5A7 NEUROD4 PARP3 PFN2 HP1BP3 TMEM132C ZFP90 NWD2 C1QTNF3 PDE11A PRR29 CEP19 ANGPT2 CBFA2T2 KATNBL1 NRP1 S100A3 SEMA3B ROPN1 CFAP206 NEUROG2 ABHD14B TIRAP MINDY4 SHBG DCAF8L2 ZEB2 FHIT DNAI7 MRC2 LAMB1 NTN5 ACOT1 SENP7 MERTK FZD10 NCOA6 MTHFSD IRF9 ZNF596 PIGX CD99 EPHB3 CLDN2 PLIN2 CTNNA2 AHNAK GRIA2 DCDC1 GATA3 PRXL2A RFX2 SULF2 CEP131 FXYD3 DCDC2 EPB41L3 OSBPL7 KLHL40 GPRASP1 NCAM1 CSMD3 GOLIM4 CARD8 KLLN MEIS1 MAML3 APOA2 AZU1 OSCP1 ARMH1 IFT172 CXXC4 GREB1L NME5 MEIS2 CDC42EP4 NEK11 SLC2A9 CSAD TULP1 STMN2 PALS1 FOXO3 LNPK PIERCE2 CABLES2 TXNIP CIMIP2B IGFBP3 OXSM TMEM175 EGFL8 ANKK1 CNTN4 COL3A1 OAF MUSTN1 FPGT HOXD3 PRDM8 YAF2 CYP27A1 FGFR2 DDAH2 MSRB2 HOXB2 IFT38 HBE1 ZFP30 KCTD16 LRP1B RCBTB2 PDE1B CFAP70 LEKR1 KCNJ3 ZBTB20 HOXA7 HOXA1 ASPG SLIT3 KCNJ4 CDH12 ZIM2 SERP2 SCAND3 AKR1C8 PLA2G2C CORIN ADAMTS18 LRRN2 PNOC PHF2 PPP1R42 ATOH8 PNRC1 ATP2B4 FLRT3 ZMIZ1 CCNB3 IFIT5 CIMAP1B SLC2A4RG NKAIN3 CCDC74A KCNJ12 ATP7B ZNF276 TF GDF10 H1-10 ANXA6 EMX2 HAS2 COL23A1 TMEM176A ST3GAL5 SLC9B1 HES1 BACE1 COL13A1 LOXL4 HOXC4 KAT2B DHH PRICKLE1 LCE6A NOTUM CEP164 MMP2 UCN2 LUM CDK19 CBFB TG DET1 ZSWIM5 RNF43 TP53INP1 LMX1A ABCB4 ASAP1 ZNF44 DNAH2 ZC3H12C UTS2B TSPAN15 DNAI3 MEF2C TSHZ2 OLFML1 CXCR4 ADCYAP1 STX18 KCNN4 SLC16A3 NICN1 CA5B LEF1 BTBD16 NPNT SOX10 HAPLN3 VIM FZD4 VPS28 C22orf23 NPHP4 PPIL6 SCML1 CCKBR ZBTB16 GLI3 TMEM169 ATP2B1 KCTD15 EVC DEFA6 ADGRD1 ODC1 FADS1 ROBO2 ITIH4 JMJD7-PLA2G4B NTRK2 HTR1E BMF SP5 THNSL1 ODAD4 ODAM BCO2 IL1RAPL1 GHR MORC4 ITGB2 HSD17B8 PDK1 BDKRB1 PDZRN4 TIFA CST5 KRTAP21-1 PAX6 TENT5A SRGAP3 NAIP FOXD4 SLC4A5 SIMC1 IL17D HES7 HOXB7 HOXB8 PCSK4 GABRB2 PLEK2 ETFRF1 ZBTB10 MBNL2 TFAP2B PER2 RHOU FBXO10 PMP22 LAMA1 NAP1L5 CCNO KANK4 SERPING1 RPH3AL TMEM232 TOM1L2 PARD3B ACKR3 ADAMTSL4 ZNF624 SNAI1 PITX1 IGDCC3 GPC5 GALNT5 GGACT LIN7B SAMD11 TRIL ARHGEF17 C11orf87 RNF207 CCDC92 ISM1 SKAP1 CLDN11 TK2 ARL2BP TMEM263 HPD PABIR3 CD22 DKK1 FKBP7 TM7SF2 TLX2 GUCY1A1 SLC16A4 IGF2 SPANXB1 CEP97 SPINK4 NHLH1 MPPED2 TTLL7 NBPF11 NIPSNAP3B ZNF135 CAB39L MMP11
